Source: Rummagene, which extracts columns of genes from supplementary tables. Genes are given as human symbols even where the study used another organism, and not in the table's order.

Genes (104): ABCE1 AFG2A ARRB1 BMS1 DDX47 DDX52 DHX16 DKC1 DNTTIP2 EBNA1BP2 ECM1 EFHD1 EMG1 ESF1 FAF1 FCF1 GAR1 GRWD1 GTPBP4 HAS1 HEATR1 HEATR3 IMP3 IMP4 KRI1 KRR1 MPHOSPH10 MRPL11 MRTO4 MTG1 NAF1 NAP1L3 NGDN NHP2 NIP7 NOB1 NOL6 NOP14 NOP16 NOP2 NOP53 NOP56 NOP58 NOP9 NSA2 NSMCE3 PAK1IP1 PDCD11 PES1 PEX5 PNO1 POLR1A POLR1B POLR1C POLR1E POLR1F POLR1G POLR2E POLR2H POLR2L PPAN PUS7 PWP2 RASL10B RBM28 RCL1 RIOK1 RIOK2 RPF1 RPH3AL RPLP0 RPS15 RPS2 RRP12 RRP15 RRP36 RRP9 RRS1 RSL1D1 RSL24D1 SBDS SDHD SLX9 SNU13 SOFU1 SURF6 TBL3 TSR1 TSR3 URB1 URB2 UTP11 UTP15 UTP18 UTP20 UTP23 UTP25 UTP3 UTP4 UTP6 WDR12 WDR36 WDR43 WDR46
Column: 12915_2020_852_MOESM11_ESM.xlsx-4B-Unnamed_0
Caption: 4: Additional file 9: Fig. S6, Additional file 10: Fig. S7 and Additional file **11**  Additional file 11: Table S4. List of genes analyzed for upregulated GO-term enrichment analysis

Paper: PMC7487686
